Paper: PMC7355646
Source: Rummagene, which extracts columns of genes from supplementary tables. Genes are given as human symbols even where the study used another organism, and not in the table's order.

Column: jcm-09-02013.nxml--Trautmann_et_al_2015_3
Caption: patients, COQ8B (6.3%, 8 patients), MYH9 (4.7%, 6 patients), and INF2 (4.7%, 6 patients) (**Table 2**)  Mutation screening resultsSRNS/FSGS geneWT1COQ6NPHS1NUP107COQ8BMYH9INF2PAX2NPHS2MAFBLAMB2SMARCAL1MT-TL1ACTN4LMX1BANLNTRPC6TP53RKPODXLDGKEFOXP3LCAT COQ2SubtotalPhenocopying geneCOL4A5COL4A4WDR19COL4A3Total
Genes (5): NPHS1, WT1, LAMB2, NPHS2, PLCE1

Column: jcm-09-02013.nxml--Wang_et_al_2017_5
Genes (5): LAMB2, NPHS2, PLCE1, SMARCAL1, COQ8B

Column: jcm-09-02013.nxml--Nagano_et_al_2020_6
Genes (5): NPHS1, COQ6, NUP107, COQ8B, WT1
